Paper: PMC13526641
Gene lists read by software from the paper's tables and supplementary files (Rummagene). Names were converted to human gene symbols, whatever the organism studied; row order is not kept.

Column: ALZ-22-e71784-s002.xlsx-Table_S4-Unnamed_1
Genes (218): C1QB CSPG4 VCAN OGN MFAP1 COL6A3 EMILIN2 DAG1 HSP90AA1 ADAM11 MATN2 C1QC LAMA5 SERPINC1 AHSG SDC2 VTN FBLN1 SERPING1 SPOCK2 EMID1 CCN3 SPARCL1 S100A4 STMN2 COL6A2 PTX3 BCAN ITIH1 PLG F13A1 S100A6 PRTN3 TIMP3 MFGE8 TGM2 FGG ACHE COL14A1 LGALS3BP NCAN COL4A1 MMRN2 CD151 RARRES2 A2M FBLN7 FBLN5 HPX ANXA5 ENTPD1 HRNR F2 ANXA7 RELL2 ETNPPL S100A10 AGRN COL27A1 L1CAM AGT CTSS CRELD2 SBSPON COL9A3 FGB LGALS1 SERPINE2 LAMC3 COL1A2 ANXA1 GFOD2 CDH2 PCOLCE COL1A1 TIMP1 ECM1 CLEC3B FLRT2 SERPINH1 THBS1 HTRA1 RBP3 F3 LAMA2 TINAGL1 MMP17 CDH13 PAPLN BGN HAPLN4 APOE HSD17B12 SERPINA3 THBS4 CCN2 ANXA11 GFAP SDC3 DLG1 SERAC1 ERBIN CTSF C1QA SPON1 COL26A1 TGFBI ITIH4 TFIP11 ACAN CTSH COL12A1 ABI3BP SERPINF2 GPC6 PRELP CTSZ FCGBP ITGB4 SERPINB8 COL4A5 STMN1 VWF ANXA6 LGALS9 ITIH5 SPARC PLOD1 GPC4 PLAT CALR ANXA2 PCNA EMILIN1 CTSC BCAM HAPLN2 ANXA4 S100A8 SFRP1 PF4 VWA1 ENTPD2 CTSD SEMA7A MEGF11 NID1 SERPINA1 ITIH2 HAPLN1 SEMA3B RELN AEBP1 COLEC12 SERPINF1 SPOCK3 LGALS3 COL6A1 CRELD1 SERPINB1 DCX LAMB1 KNG1 COL15A1 FMOD LAMA1 NCAM1 SERPINB9 ALPL FGA PLOD3 ELANE AMBP GLG1 DCN DST CBLN4 HSPG2 FLRT3 CTSB COL11A1 LTBP2 TNC LAMB2 APLP1 SERPINB6 NID2 NTN1 SPOCK1 TIMP2 CHADL COL18A1 FBLN2 LUM MFAP2 THBS2 LAMA4 FN1 PRSS1 PCSK6 SMOC1 CSTB MEGF9 CTSL EDIL3 LAMC1 ADAMTS4 COL4A2 VWC2 COL3A1 HMGB2 S100A9 COL9A2 GPC1 FIBCD1 PXDN CTSG TNR
